Gene lists read by software from the paper's tables and supplementary files (Rummagene). Names were converted to human gene symbols, whatever the organism studied; row order is not kept.

Genes (8): BCL2, CD19, CD2, CD38, CD5, CSF2RA, FCER2, MME
Column: ijp-18-392.nxml--Immunophenotyping
Caption: in the CLL patients, CD19, CD5, and CD23 markers were evaluated using immunophenotyping (7) (**Table 1**)  Immunophenotyping of various CD markers in the CLL patientsCD2CD3CD5CD10CD19CD20CD23CD25CD38CD79CD116BCL2

Paper: PMC10646739
